Paper: PMC12048191
Gene lists read by software from the paper's tables and supplementary files (Rummagene). Names were converted to human gene symbols, whatever the organism studied; row order is not kept.

Column: IJG2025-3530098.nxml-Table_1-Genes
Genes (33): IRF8, UBXN1, RPL22L1, ARID4B, UBE2D2, NUCLEOLIN, TXN, POLR1D, TRAPPC6A, HINT1, SPTBN4, ANP32B, GPR183, SLC5A5, IRF7, FXYD5, CHD7, EIF3K, DHX36, MZT2A, BCL11A, PLD4, KMT2E, HMGN1, JCHAIN, SET, HSP90AB1, SYF2, LSM7, MAP4K4, UGCG, TSPAN13, TCL1A
